Paper: PMC9469162
Source: Rummagene, which extracts columns of genes from supplementary tables. Genes are given as human symbols even where the study used another organism, and not in the table's order.

Column: atm-10-16-893.nxml--miRNA
Caption: verification, and their roles and mechanisms in the progression of GBC were further studied (**Table 2**)  Top 5 miRNA-mRNA regulatory axes in GBC ranked by |log FC|hsa-miR-145-5phsa-miR-125b-5pESRRGSGOL1VAV3hsa-miR-29c-3phsa-miR-144-3pPMAIP1STILhsa-miR-195-5pCEP55FOSL1
Genes (7): SGO1, ESRRG, STIL, FOSL1, PMAIP1, VAV3, CEP55
